Paper: PMC13717220
Gene lists read by software from the paper's tables and supplementary files (Rummagene). Names were converted to human gene symbols, whatever the organism studied; row order is not kept.

Column: ECE3-16-e74402-s001.docx-1-Feces_ID
Genes (10): ATP5PF, F10, F11, F12, F2, F3, F5, F7, F8, F9
